Source: Rummagene, which extracts columns of genes from supplementary tables. Genes are given as human symbols even where the study used another organism, and not in the table's order.

Genes (1898): A4GALT, AADACL3, AAK1, AAMDC, AAR2, ABCA13, ABCA7, ABCA8, ABCB1, ABCB9, ABCC3, ABCF1, ABCG1, ABHD8, ABI1, ABL1, ABR, ACER2, ACOT7, ACSL5, ACTR1A, ACVR2A, ACVR2B, ACY3, ADA2, ADAM23, ADAM33, ADAM8, ADAM9, ADAMDEC1, ADAMTS10, ADAMTS16, ADAMTS18, ADAMTS19, ADAMTS3, ADAMTS5, ADAMTS7, ADAMTS9, ADAMTSL2, ADCK2, ADCY1, ADCY5, ADD2, ADGRA2, ADGRB2, ADGRF4, ADGRG1, ADGRG5, ADGRL2, ADGRV1, ADHFE1, ADPRS, ADRA1D, AEN, AGAP2, AGFG2, AGPAT4, AGRP, AHCYL1, AHNAK, AHNAK2, AHSG, AIFM2, AKAP1, AKT2, ALDH3B1, ALDH5A1, ALG1, ALMS1, ALOX15, ALOX5, ALS2, ALS2CL, AMER2, AMER3, AMPD1, AMPD3, ANK3, ANKAR, ANKLE1, ANKMY2, ANKRD13B, ANKRD13D, ANKRD31, ANKRD33B, ANKRD44, ANKRD50, ANO5, ANPEP, ANTXR1, ANXA2, AOAH, AP3M2, AP4B1, APBB2, APOBEC3F, APOBEC3G, APOBR, AQP9, ARHGAP21, ARHGAP25, ARHGAP26, ARHGAP30, ARHGAP36, ARHGAP42, ARHGEF1, ARHGEF19, ARHGEF25, ARHGEF4, ARID2, ARID3A, ARL10, ARL11, ARL5B, ARMH4, ARRDC2, ARVCF, AS3MT, ASB5, ASF1A, ASIC1, ASPH, ASPHD1, ASTN1, ASTN2, ASXL3, ATAD2B, ATAD5, ATP10A, ATP2A1, ATP2B3, ATP5F1C, ATP5MC3, ATP6V0A2, ATP7B, ATP8B1, ATP8B2, ATRN, ATRNL1, AUNIP, AVIL, AVPR1B, B3GALNT1, B3GALNT2, B3GNT5, B4GALT6, BACE1, BACH2, BAG6, BANK1, BBC3, BBIP1, BCAS3, BCAT2, BCL2L14, BCL7A, BCO2, BDH1, BEST4, BIN2, BIRC3, BLMH, BLTP1, BMF, BMPER, BRD3, BRD4, BRIP1, BRSK2, BST1, BTBD17, BTBD3, BTD, BZW1, C11orf21, C12orf56, C1QA, C1QL1, C1orf116, C1orf198, C1orf21, C1orf74, C20orf96, C2CD2L, C2CD4A, C2orf68, C3, C3AR1, C3orf52, C3orf70, C8G, CABYR, CACFD1, CACNA1F, CACNA1G, CACNA1I, CACNA2D2, CALHM2, CALM3, CALU, CAMSAP1, CAND1, CAPN6, CARD14, CARD18, CARD6, CASP10, CASP4, CASP7, CASP8, CASS4, CAV2, CBARP, CBFA2T2, CBR1, CBR3, CBX1, CBX2, CBX3, CBX5, CBX6, CCDC138, CCDC154, CCDC167, CCDC7, CCDC88A, CCDC88B, CCL8, CCNDBP1, CCNF, CCNJ, CCNYL1, CCR2, CCR5, CCR8, CCSAP, CCT2, CCT4, CD14, CD163, CD180, CD27, CD276, CD300LB, CD38, CD4, CD40, CD48, CD5, CD59, CD68, CD69, CD79B, CD80, CD86, CDC42SE1, CDC42SE2, CDC6, CDC7, CDCA4, CDCA5, CDCP1, CDCP2, CDH11, CDH2, CDH24, CDH3, CDH7, CDIP1, CDK5R1, CDK6, CDK8, CDKN2A, CDKN2C, CEACAM1, CENPK, CENPV, CEP152, CEP250, CEP41, CEP57L1, CEP76, CEP85, CEP97, CERS4, CES3, CES4A, CFAP206, CFAP91, CFB, CFLAR, CGGBP1, CHD9, CHI3L1, CHRD, CHRNA7, CHST10, CHST8, CHSY1, CIB2, CIITA, CILP2, CIMAP2, CKAP4, CKAP5, CLCN4, CLCN5, CLDN11, CLDN6, CLEC2D, CLEC7A, CLIP2, CLN3, CLNK, CLSTN3, CLTC, CMPK2, CNGA2, CNIH2, CNKSR3, CNOT12, CNOT7, CNOT9, CNTFR, CNTN1, CNTN4, CNTNAP1, CNTNAP2, COL10A1, COL11A2, COL15A1, COL18A1, COL1A2, COL2A1, COL4A1, COL4A2, COL4A3, COL4A5, COL4A6, COL5A1, COL6A1, COL6A2, COL6A3, COLEC10, COLGALT2, COMMD2, COMMD5, COP1, CORO1A, CORO1B, COX4I2, COX7A2L, CPEB3, CPN1, CPNE1, CPT1B, CPXM2, CREB3L3, CREBBP, CREM, CRISPLD1, CRKL, CRLF1, CRMP1, CRTC1, CRYBG2, CSDC2, CSF2RB, CSF3R, CSGALNACT2, CSPG4, CSRNP2, CSRNP3, CSRP1, CTNNB1, CTNNBIP1, CTNND1, CTPS2, CTSA, CTSO, CTSS, CTSV, CTU2, CUX1, CX3CR1, CXCL10, CXCL16, CXCR3, CXCR6, CXorf38, CYB561A3, CYB5R1, CYP2W1, CYP4V2, CYTH3, DAPK2, DBF4, DCAF12L1, DCAF5, DCAF6, DCAF7, DCHS1, DCLK1, DCLRE1A, DCST1, DCTN1, DCX, DDAH2, DDOST, DDX1, DDX49, DDX52, DDX60, DELE1, DENND1C, DENND3, DENND4A, DENND5B, DENND6B, DEPDC1B, DERL3, DESI2, DGKA, DGKD, DGLUCY, DHODH, DHRS2, DHRS4L2, DHX36, DHX57, DHX8, DIABLO, DIPK1B, DISP3, DKK3, DLGAP1, DLGAP4, DLK1, DMAC2L, DMAP1, DMKN, DMXL2, DNAH2, DNAJC17, DNAL1, DNASE1L1, DNMT3A, DNMT3B, DNPEP, DOCK6, DOCK8, DOK3, DOK7, DONSON, DPF1, DPH6, DPY19L1, DPYD, DPYSL3, DPYSL5, DRAXIN, DSCAML1, DUSP10, DVL3, DYNLT4, E2F7, ECE2, ECEL1, EDARADD, EDEM1, EEF1AKMT3, EFCAB5, EFNA2, EFNB3, EFR3B, EFS, EFTUD2, EGFL7, EHBP1L1, EHD2, EIF2D, EIF4E2, EIF4E3, ELF3, ELF5, ELK1, ELK4, ELMO1, ELN, ELOVL4, EMC10, EMID1, EML3, ENAH, ENPP7, ENTPD7, EOLA1, EOMES, EPHB2, EPOR, EPS8L1, EPSTI1, ERC1, ERCC8, ERGIC3, ESRRA, ETV6, EVA1C, EXOC7, EXTL2, EXTL3, EZH2, FAAH, FAAP24, FADS1, FAM120A, FAM168B, FAM171A2, FAM174C, FAM20A, FAM3C, FAM53C, FANCC, FANCE, FAS, FASN, FAT2, FAT4, FBLIM1, FBLN2, FBN2, FBN3, FBXL16, FBXL18, FBXL8, FBXO11, FBXO17, FBXO27, FBXO34, FBXW7, FCGR2C, FCHO1, FCHSD1, FCRL3, FCRL4, FCRLA, FECH, FFAR4, FGD1, FGD2, FGFR3, FIGN, FIRRM, FKBP14, FKBP15, FKBP5, FLNC, FLOT2, FLRT1, FLVCR2, FMN2, FMNL1, FMNL3, FMR1, FNDC5, FOS, FOXK2, FOXP1, FOXP3, FPR2, FRAS1, FREM1, FREM2, FSCN1, FSTL1, FUT2, FUT3, FUT7, FXYD6, FXYD6-FXYD2, FYB1, FYN, GAB2, GABPB1, GABPB2, GABRA4, GAL3ST1, GALNT15, GALNT16, GALNT2, GALR2, GAREM2, GARRE1, GAS2L3, GAS6, GAS7, GASK1B, GBP1, GBP2, GBP5, GBP6, GCKR, GCSH, GDAP1L1, GDF1, GDF11, GFOD1, GFRA4, GGA1, GHDC, GID8, GIMAP1, GIMAP2, GIMAP4, GIMAP6, GINS1, GIPR, GIT2, GJB1, GJC1, GK5, GLDN, GLI3, GLRA1, GLYATL3, GM2A, GMFG, GNAT2, GNB1, GNG4, GOLM2, GPAM, GPC1, GPHRA, GPHRB, GPR137, GPR153, GPR161, GPR162, GPR176, GPR18, GPR50, GPR55, GPR68, GPRIN3, GPSM1, GPX7, GRAMD2A, GRAP2, GRIK2, GRIK4, GRIN3A, GRIN3B, GRINA, GRIP1, GRK1, GSDMB, GSDMC, GSK3A, GSK3B, GSTA4, GSTM3, GTF3C2, GTF3C4, GTF3C5, GTPBP1, GUK1, GXYLT1, GXYLT2, GYG2, GZMK, GZMM, H2AZ2, HAAO, HACD4, HAGHL, HAL, HAT1, HAUS5, HAVCR2, HBEGF, HDAC10, HDAC2, HDIP1, HEATR4, HELQ, HELZ2, HEMK1, HEPACAM, HES1, HES6, HEYL, HFE, HFM1, HIC1, HIF3A, HINT2, HIVEP3, HK3, HLA-DOA, HLA-DPA1, HLA-DPB1, HLA-DQA1, HLA-DQA2, HLA-DRB1, HLA-DRB5, HMCN1, HMGB1, HMGN3, HNRNPDL, HNRNPF, HNRNPK, HNRNPUL1, HOMER1, HORMAD1, HOXA2, HPCAL4, HRH3, HROB, HS2ST1, HS3ST3B1, HSD11B1L, HSD3B7, HSPA12B, HSPD1, HSPG2, HSPH1, HTATIP2, HTRA4, HYAL1, HYAL3, HYCC1, ICAM1, ICAM3, ICOS, ID1, ID3, IDO2, IFFO1, IFFO2, IFI16, IFI35, IFI44L, IFITM1, IFITM2, IFITM3, IFNAR1, IFNG, IFNL1, IGDCC4, IGF2BP1, IGFBP5, IGFBPL1, IGFLR1, IGSF21, IGSF3, IKBKE, IL12B, IL12RB1, IL16, IL17RC, IL17RD, IL18BP, IL21R, IL2RB, IL32, IL34, IL4I1, IL4R, IL6R, ILDR2, ILF3, INA, ING2, INKA2, INO80, INPP5A, IQCC, IQCE, IQCJ-SCHIP1, IRF5, IRGQ, IRS1, ISLR2, ISYNA1, ITGA4, ITGA6, ITGAD, ITGB1, ITGB7, ITIH5, ITPRIP, ITPRIPL1, ITPRIPL2, IVD, IWS1, JARID2, KALRN, KBTBD11, KCNG1, KCNH3, KCNIP2, KCNK17, KCNV2, KCP, KCTD14, KCTD15, KCTD17, KDM1A, KDM2A, KDM5B, KDM6B, KHDRBS2, KIAA1549, KIAA1586, KIDINS220, KIF11, KIF1A, KIF21B, KIF26A, KIF3C, KIF5C, KIF7, KIR2DL1, KIR2DL3, KIR3DL1, KIR3DL2, KIRREL1, KIRREL2, KL, KLF12, KLHDC3, KLHL11, KLHL25, KLHL40, KLHL6, KLK3, KLK6, KLRD1, KLRK1, KMO, KNDC1, KPNA4, KPNB1, KRABD2, KREMEN1, KREMEN2, KRT6A, KRT7, KRT72, KRT8, KRT86, KRTDAP, L3MBTL3, LAMA1, LAMA3, LAMB3, LAMC1, LAMC3, LANCL1, LANCL2, LAP3, LAPTM5, LARP4B, LAT, LAT2, LAYN, LDAH, LDB1, LDHA, LDHD, LDLRAD3, LDLRAD4, LENG8, LEPROT, LFNG, LGI2, LGI3, LHFPL6, LIF, LIG1, LIG3, LILRA1, LILRA2, LILRA4, LILRA6, LILRB2, LILRB3, LIMK2, LIMS1, LIMS2, LIN52, LINGO4, LLGL1, LMF2, LMNTD2, LMO2, LNPEP, LONRF3, LOXL1, LOXL2, LOXL3, LPAR1, LPAR5, LPCAT4, LPIN3, LPO, LRFN4, LRIT3, LRP11, LRP12, LRP6, LRP8, LRRC4C, LRRC55, LRRC58, LRRC59, LRRK1, LRRK2, LRRN1, LRRTM2, LRTM2, LSM14A, LSM14B, LTBP2, LTBP4, LTF, LUZP1, LY6G6D, LY75, LYN, LYVE1, LZIC, MACROH2A2, MAFG, MAGED2, MAGED4B, MAP1A, MAP2K4, MAP2K6, MAP3K12, MAP3K15, MAP3K7, MAP4K4, MAP6, MAP6D1, MAPK10, MAPK12, MAPK4, MAPK6, MAPRE1, MAPRE2, MARK3, MARK4, MARVELD2, MASP1, MAST4, MATCAP2, MAZ, MB, MBD3, MBD3L4, MBD3L5, MBNL2, MBOAT1, MBTD1, MCAM, MCF2L, MCL1, MECR, MED13, MED28, MEGF8, MEI1, MEN1, MEST, METTL16, METTL21A, MFAP2, MFSD1, MGAT4B, MGAT5, MGAT5B, MGLL, MIA2, MIB1, MIB2, MICA, MICAL3, MID2, MKI67, MKLN1, MLF1, MLLT10, MLLT11, MLYCD, MMD2, MME, MMP17, MMP23B, MMS22L, MORF4L1, MORF4L2, MPP1, MPP2, MPRIP, MROH1, MROH2B, MRPS25, MS4A4A, MS4A6A, MS4A7, MSANTD3-TMEFF1, MSH2, MSH6, MSL1, MSR1, MST1R, MSX1, MTA3, MTAP, MTCL1, MTF2, MTMR10, MTMR2, MTNR1B, MTURN, MUC1, MUC5B, MUS81, MUTYH, MVB12B, MX1, MXI1, MXRA8, MYBL2, MYC, MYCN, MYH10, MYH11, MYL6, MYLK, MYO18A, MYO1A, MYO1F, MYO1G, MYO5A, N4BP2, N4BP2L1, NAA60, NAALAD2, NACAD, NADSYN1, NANP, NAPEPLD, NARS1, NAT1, NAV1, NBEA, NCAPD2, NCKAP1L, NCKAP5L, NCOA5, NCOA6, NCOA7, NCOR2, NCR2, NDC80, NDNF, NECTIN1, NECTIN3, NEDD9, NEFH, NEIL1, NEK8, NELFB, NEU4, NFAM1, NFATC2IP, NFIA, NFIC, NFKB1, NFKB2, NFKBIE, NFYA, NGF, NHSL1, NID1, NID2, NIF3L1, NINL, NIPAL2, NKAIN1, NKD2, NKIRAS2, NKRF, NLE1, NLRC3, NLRP6, NME3, NMI, NNMT, NONO, NOP56, NOTCH1, NOTCH3, NOVA1, NPFF, NPHS1, NPNT, NPTX1, NR1D1, NR3C1, NR4A1, NRAS, NRBP1, NRBP2, NREP, NRP2, NRSN1, NSD2, NSUN5, NTN3, NTN4, NUAK1, NUB1, NUDT1, NUDT11, NUP160, NUTM2F, NUTM2G, OAS3, OASL, OBSL1, OGDH, OLFM4, OLR1, OPLAH, OPRL1, OR51E1, ORAI2, OSBPL3, OSBPL6, OSBPL8, OSCAR, OSTC, OTUD4, OXNAD1, OXSM, P2RX7, P2RY11, P2RY6, P3H1, P3H2, P3H3, P4HB, P4HTM, PACS1, PAFAH1B1, PAFAH1B2, PAFAH1B3, PANK1, PANK3, PAPOLG, PARD3, PARP10, PARP11, PARP12, PARP14, PARP3, PARP9, PARVG, PATL2, PATZ1, PBRM1, PBX1, PBX2, PCBD2, PCDH18, PCDH7, PCDH8, PCDHGA1, PCDHGA3, PCED1B, PCIF1, PCNX3, PCOLCE, PCSK1N, PCSK5, PCSK7, PCYT1B, PDCD1, PDCL, PDE3A, PDE4A, PDE4B, PDE4C, PDE4DIP, PDGFC, PDGFRA, PDIA6, PDLIM2, PDPN, PDRG1, PDS5B, PDZD2, PEAR1, PEDS1, PEDS1-UBE2V1, PEPD, PERM1, PEX19, PGAP1, PGBD1, PGBD5, PGM1, PHACTR4, PHC1, PHETA1, PHEX, PHF14, PHF2, PHF6, PHLDA2, PHOSPHO1, PIAS3, PIEZO1, PIEZO2, PIGR, PIGU, PIK3AP1, PIK3CB, PIK3CG, PIK3IP1, PIK3R2, PIK3R6, PIKFYVE, PIM3, PIPOX, PJA1, PKD1L3, PKNOX2, PKP1, PLA2G2D, PLAC8, PLAGL1, PLAU, PLB1, PLCB2, PLCB4, PLEKHA8, PLEKHG1, PLEKHG4, PLEKHG7, PLEKHN1, PLEKHS1, PLIN5, PLK2, PLPPR1, PLSCR3, PLXNA4, PLXNC1, PMEL, PML, PNPLA7, PODNL1, PODXL2, POFUT2, POGLUT2, POLL, POLR1E, POLR2D, POMC, POMGNT2, POMT2, POPDC1, PPARGC1A, PPM1B, PPM1L, PPP1R16B, PPP1R21, PPP1R8, PPP2R2C, PPP3CC, PPP4R4, PPT2, PRAP1, PRDM1, PREP, PRG2, PRICKLE2, PRKACB, PRKAR1A, PRKAR2B, PRKCB, PRKD2, PRKRA, PRMT1, PRMT2, PRNP, PRODH, PROM2, PROSER1, PRR3, PRRG3, PRRT4, PRSS35, PRSS53, PRTFDC1, PSMB10, PSMB7, PSME2, PSTPIP2, PTBP2, PTCH1, PTCRA, PTGDR, PTGER2, PTGIS, PTH1R, PTH2R, PTK6, PTK7, PTP4A1, PTPN7, PTPRD, PTPRO, PTPRR, PUDP, PUM3, PURG, PXDN, PXYLP1, PYCR1, RAB15, RAB27A, RAB3B, RAB3C, RAB43, RAB5C, RAB9B, RABGAP1L, RAD1, RADIL, RAI2, RALGDS, RALY, RANBP10, RANBP3, RAP1GAP2, RAPGEF3, RASAL2, RASAL3, RASGEF1A, RASGRF1, RASSF5, RBAK, RBBP9, RBCK1, RBM26, RCC2, RCOR3, RCSD1, RDH10, REEP1, REEP2, REN, RERE, RFC4, RFLNA, RFLNB, RFX5, RFX6, RGL4, RGPD2, RGPD3, RGPD6, RGPD8, RGS1, RGS12, RHBDL3, RHCG, RHD, RHOBTB1, RHOBTB2, RHOBTB3, RHOF, RHOH, RILPL1, RIMS1, RIN3, RIOX2, RIPK3, RIPOR3, RMDN3, RMND5A, RNASE6, RNF144A, RNF150, RNF19A, RNF19B, RNF2, RNF207, RNF213, RNF217, RNF25, RNF39, RNFT2, RNPEPL1, ROBO1, ROCK2, ROM1, ROR2, RORC, RPA1, RPIA, RPN2, RPS6KA1, RSPH6A, RTKN2, RTL5, RTL6, RTN4, RTP4, RUBCNL, RXRA, RYBP, S100A1, S1PR2, S1PR5, SACK1C, SAMD10, SAMD11, SAMTOR, SAPCD2, SARNP, SBK1, SCAF4, SCHIP1, SCIMP, SCIN, SCML2, SCML4, SCN4B, SCO2, SCUBE3, SDK1, SDK2, SEC16A, SEC23A, SEC31A, SEC31B, SECISBP2L, SELENBP1, SELPLG, SEMA3A, SEMA4F, SEMA5A, SENP1, SEPHS1, SERINC4, SERINC5, SERPINB1, SERPINB13, SERPINB5, SERPINH1, SESN1, SESN3, SESTD1, SET, SFRP1, SFRP5, SFT2D2, SFXN3, SGMS2, SH2D2A, SH2D3C, SH3BGRL2, SH3BP5, SH3GL1, SH3GL3, SH3PXD2B, SH3RF3, SHC1, SHISAL1, SHMT2, SHROOM1, SHROOM2, SHROOM4, SIAE, SIAH1, SIDT1, SIGIRR, SIGLEC5, SIGLEC9, SIKE1, SIRAL2, SIRPA, SIRPB1, SIRPB2, SIT1, SKP2, SLA2, SLAMF1, SLC10A1, SLC11A1, SLC15A3, SLC16A1, SLC16A10, SLC16A13, SLC16A14, SLC16A5, SLC19A2, SLC19A3, SLC1A3, SLC22A13, SLC22A17, SLC22A7, SLC23A3, SLC25A13, SLC25A15, SLC25A18, SLC25A22, SLC26A9, SLC28A3, SLC29A1, SLC2A10, SLC2A9, SLC30A10, SLC30A3, SLC31A2, SLC34A2, SLC35B4, SLC35D4, SLC35F1, SLC37A1, SLC38A12, SLC39A7, SLC43A1, SLC44A5, SLC45A3, SLC4A11, SLC4A5, SLC4A8, SLC5A1, SLC5A6, SLC5A8, SLC60A1, SLC6A11, SLC6A14, SLC6A8, SLC7A3, SLC9A8, SLCO1A2, SLIT1, SLITRK3, SMARCA2, SMARCA4, SMARCC1, SMARCC2, SMC2, SMG6, SMIM12, SMO, SMTNL2, SNAP47, SNN, SNRNP200, SNRPB, SNX1, SOCS7, SORCS2, SP1, SP100, SP110, SPAG9, SPARC, SPAST, SPATC1, SPATS2L, SPDL1, SPIC, SPINT1, SPN, SPOCK1, SPRING1, SPRYD3, SPSB4, SPTBN1, SQOR, SRCIN1, SRGAP2, SRGAP3, SRPX, SRSF1, STAB1, STAMBP, STARD3, STAT2, STAT6, STIM2, STIMATE-MUSTN1, STING1, STK10, STK11IP, STK35, STK38L, STMN1, STRA6, STRC, STRN3, STRN4, STX12, STX1B, SUCLG2, SULF2, SUMO2, SUN2, SUSD3, SUSD5, SUSD6, SV2A, SVIL, SWAP70, SYCE3, SYDE1, SYNCRIP, SYNE1, SYNJ2BP-COX16, SYNPO, SYT13, SYT14, SYT16, SYT7, SYTL2, SYVN1, TACC1, TADA1, TAF11, TAF1B, TAP1, TAP2, TAPBP, TARBP2, TBC1D10C, TBC1D20, TBC1D7, TBCEL, TBX1, TBX21, TBXAS1, TCF3, TCF4, TCF7L1, TCIRG1, TDG, TDP1, TEAD2, TENM1, TESPA1, TET1, TET2, TFEB, TFEC, TFF2, TGFB3, TGFBR2, TGIF2, THOC7, THRSP, THTPA, THUMPD3, TIFAB, TIGAR, TIMCC, TIMELESS, TIPE2, TJP1, TK2, TLL2, TLR2, TLR5, TLR6, TLR8, TM6SF2, TM7SF2, TMC1, TMC8, TMCO1, TMCO6, TMEFF1, TMEFF2, TMEM121, TMEM132A, TMEM151B, TMEM170B, TMEM179, TMEM198, TMEM229B, TMEM238, TMEM74, TMEM74B, TMEM94, TMEM98, TMIGD2, TMOD3, TMTC3, TNFAIP1, TNFAIP3, TNFRSF10A, TNFRSF14, TNFRSF19, TNFSF18, TNPO2, TOP2A, TOP6BL, TP53INP2, TPCN2, TPM1, TPST2, TPX2, TRA2B, TRAF1, TRAM1, TRAM2, TRANK1, TRHDE, TRIM14, TRIM26, TRIM28, TRIM31, TRIM34, TRIM37, TRIM38, TRIM45, TRIM50, TRIM66, TRIM69, TRIOBP, TRMT10B, TRO, TRPC4AP, TRPM2, TRPM4, TRPM8, TRPS1, TRPV2, TSC1, TSC22D3, TSPAN18, TSPAN4, TSPAN5, TSPAN9, TSPEAR, TTC22, TTC39B, TTC9, TTF1, TTLL12, TTLL4, TTLL7, TTYH3, TUBB2A, TUBB2B, TUBD1, TUBG1, TUBG2, TUBGCP6, TUT7, TWIST2, TXNDC11, TXNDC16, TYMP, TYROBP, UBA1, UBA7, UBE2L6, UBE2V1, UBTD2, UBTF, UHRF1, ULK1, UMPS, UNC5B, UNC93B1, UNKL, UPK1A, UPK2, UPP2, URB2, USP13, USP2, USP37, USP4, VANGL2, VAPB, VASH2, VCL, VCPIP1, VDR, VGLL1, VIPAS39, VPS13C, VPS13D, VPS25, VSIR, VSTM4, VSX1, VTA1, VWA5B1, VWC2, WARS1, WASF1, WDR41, WDR45, WDR5, WDR54, WDR62, WDR81, WDR86, WEE1, WIPF1, WNT11, WNT3, WNT4, WNT5A, WNT5B, WRAP53, WSCD1, WWC1, XAF1, XKR7, XKRX, XRN1, XXYLT1, YIF1B, YKT6, YWHAE, YY1AP1, ZAP70, ZBED3, ZBED4, ZBP1, ZBTB10, ZBTB16, ZBTB32, ZBTB34, ZC3H12D, ZC4H2, ZCCHC2, ZDHHC21, ZDHHC24, ZDHHC5, ZFP36, ZFTRAF1, ZFYVE19, ZFYVE28, ZHX2, ZKSCAN2, ZKSCAN5, ZKSCAN7, ZKSCAN8, ZMIZ1, ZMYND19, ZNF200, ZNF207, ZNF232, ZNF276, ZNF280D, ZNF286A, ZNF362, ZNF365, ZNF394, ZNF426, ZNF438, ZNF445, ZNF488, ZNF518B, ZNF521, ZNF524, ZNF541, ZNF614, ZNF618, ZNF649, ZNF669, ZNF678, ZNF682, ZNF692, ZNF697, ZNF71, ZNF724, ZNF8, ZNF839, ZNF850, ZNF853, ZNRF3, ZP3, ZRANB1
Column: oncotarget-07-25930-s003.xls-29-mRNA_HUGO_symbol
Caption: length reconstructed transcripts. For the 293 tumor samples with both mRNA-seq and miRNA-seq data (**Table S2**)

Genes (6): SNAI1, SNAI2, TWIST1, TWIST2, ZEB1, ZEB2
Column: oncotarget-07-25930-s003.xls-EMT_regulators-mRNA_HUGO_symbol
Caption: length reconstructed transcripts. For the 293 tumor samples with both mRNA-seq and miRNA-seq data (**Table S2**)

Genes (38): ADIPOQ, AEBP1, ANOS1, CCN4, CILP2, COMP, CRISPLD2, CTHRC1, DPT, ECM1, ECM2, EFEMP1, ELN, FBLN1, FBLN7, FBN1, FN1, IGFBP6, LAMA4, LTBP1, MATN3, MFAP2, MFAP4, MXRA5, NPNT, NTNG2, PCOLCE, POSTN, PXDNL, RSPO3, SPARC, TGFBI, THBS1, THBS2, TNC, TNFAIP6, TNN, ZPLD1
Column: oncotarget-07-25930-s006.xls-ECM-1368-Core
Caption: six functional groups that have been defined for core matrisome and ECM-associated genes [21] (**Table S5**)

Genes (17): COL10A1, COL11A1, COL12A1, COL16A1, COL1A2, COL24A1, COL3A1, COL4A1, COL4A2, COL5A1, COL5A2, COL5A3, COL6A3, COL6A5, COL6A6, COL8A1, COL8A2
Column: oncotarget-07-25930-s006.xls-ECM-1368-Unnamed_2
Caption: six functional groups that have been defined for core matrisome and ECM-associated genes [21] (**Table S5**)

Genes (14): ACAN, ASPN, BGN, DCN, HAPLN1, HSPG2, KERA, LUM, OMD, PODN, PODNL1, PRG4, SRGN, VCAN
Column: oncotarget-07-25930-s006.xls-ECM-1368-Unnamed_3
Caption: six functional groups that have been defined for core matrisome and ECM-associated genes [21] (**Table S5**)

Genes (23): ANXA5, C1QC, C1QTNF2, C1QTNF3, CLEC12A, CLEC1A, CLEC1B, CLEC2B, CLEC2D, CLEC4E, CLEC7A, COLEC12, EMCN, GREM1, LGALS1, LGALS9, PLXDC1, PLXNC1, PLXND1, SDC3, SEMA4A, SEMA5A, SEMA6B
Column: oncotarget-07-25930-s006.xls-ECM-1368-Associated
Caption: six functional groups that have been defined for core matrisome and ECM-associated genes [21] (**Table S5**)

Genes (51): A2M, ADAM12, ADAM19, ADAM22, ADAM8, ADAMDEC1, ADAMTS1, ADAMTS10, ADAMTS12, ADAMTS14, ADAMTS2, ADAMTS4, ADAMTS5, ADAMTSL1, ADAMTSL2, CPN2, CTSC, CTSK, CTSL, CTSO, CTSS, HPSE, HTRA3, HTRA4, LOX, LOXL2, MMP1, MMP11, MMP13, MMP19, MMP2, MMP28, MMP3, MMP8, MMP9, P3H1, P4HA3, PAMR1, PAPPA, PCSK5, PLAU, PLOD2, SERPINB7, SERPINF1, SERPING1, SERPINH1, SULF1, TIMP2, TIMP3, TIMP4, TLL1
Column: oncotarget-07-25930-s006.xls-ECM-1368-Unnamed_5
Caption: six functional groups that have been defined for core matrisome and ECM-associated genes [21] (**Table S5**)

Genes (50): ANGPT1, ANGPTL2, BMP4, CBLN4, CCL11, CCL19, CCL2, CCL22, CCL26, CCL5, CCL8, CXCL10, CXCL12, CXCL13, CXCL14, CXCL9, DHH, EBI3, FASLG, FGF1, FGF5, FGF7, FLT3LG, FSTL3, GDF6, HBEGF, HGF, IL15, IL16, IL1RN, IL6, IL7, INHBA, ISM1, LTA, MEGF10, NRG1, PDGFD, PGF, S100A3, SFRP2, SFRP4, TGFB1, TGFB3, TNFSF12, TNFSF12-TNFSF13, TNFSF13B, TNFSF4, TNFSF8, VEGFC
Column: oncotarget-07-25930-s006.xls-ECM-1368-Unnamed_6
Caption: six functional groups that have been defined for core matrisome and ECM-associated genes [21] (**Table S5**)

Paper: PMC5041955 (part 4 of 4)
